Paper: PMC5537292
Gene lists read by software from the paper's tables and supplementary files (Rummagene). Names were converted to human gene symbols, whatever the organism studied; row order is not kept.

Column: 41598_2017_Article_7358.nxml--Biomarker_gene
Caption: From the **1**  List and Main Characteristics of Included FDA Drug Approvals (n = 35)ERBB2EGFRESR1, PGRKRASALKBRAFBCR/ABL1IL2RAESR1KITPDGFRBdel (5q)
Genes (9): IL2RA, KRAS, KIT, BRAF, ESR1, PDGFRB, ALK, ERBB2, EGFR
